Gene lists read by software from the paper's tables and supplementary files (Rummagene). Names were converted to human gene symbols, whatever the organism studied; row order is not kept.

Genes (23): ALB BPTF CD44 DICER1 ERBB2 FGFR2 JUN KRAS MRPL58 MRPS28 PHC2 PSAP PTEN RPL15 SERBP1 SF1 SIRT1 SKP2 SMAD4 SOCS3 STAT1 STAT5B TUBA1A
Column: DataSheet_1.docx-1-RA
Caption: (CCP) antibodies, circulating immune complex (CIC), anti-ds-DNA and anti-Smith antibodies, rheumatoid factor, etc (see **Supplementary Table, ST1**)  Click here for additional data file

Paper: PMC8165287
